Gene lists read by software from the paper's tables and supplementary files (Rummagene). Names were converted to human gene symbols, whatever the organism studied; row order is not kept.

Genes (29): ACTB, ACTL6A, ACTL6B, ARID1A, ARID1B, ARID2, BCL7A, BCL7B, BCL7C, BICRA, BICRAL, BRD7, BRD9, DPF1, DPF2, DPF3, PBRM1, PHF10, SMARCA2, SMARCA4, SMARCB1, SMARCC1, SMARCC2, SMARCD1, SMARCD2, SMARCD3, SMARCE1, SS18, SS18L1
Column: v1.xml-TABLE_2-HUGO_name

Genes (17): ARID1A, BCL7A, BCL7B, BCL7C, BICRA, BICRAL, DPF2, DPF3, PBRM1, PHF10, SMARCA2, SMARCA4, SMARCC2, SMARCD1, SMARCD2, SMARCD3, SMARCE1
Column: v1.xml-TABLE_2-Other_aliases

Genes (14): ACTL6A, ARID1A, ARID1B, ARID2, PBRM1, SMARCA2, SMARCA4, SMARCB1, SMARCC1, SMARCC2, SMARCD1, SMARCD2, SMARCD3, SMARCE1
Column: v1.xml-TABLE_3-Unnamed_0

Paper: PMC13639313
